Source: Rummagene, which extracts columns of genes from supplementary tables. Genes are given as human symbols even where the study used another organism, and not in the table's order.

Genes (259): GABRQ, ZFP92, ARHGAP6, RAI2, DNASE1L1, GABRE, FGF13, CLCN5, ZIC3, RTL9, SYP, TCEAL1, MSL3, BEX4, LONRF3, SYTL4, RTL8C, WDR44, CLDN2, TSC22D3, CNKSR2, EOLA1, RHOXF2B, PORCN, HPRT1, BCOR, TAF7L, NHSL2, BGN, ARHGAP36, UTP14A, GPC4, STARD8, SLC25A43, TMSB15A, VBP1, VMA21, CENPI, ZCCHC12, LHFPL1, DOCK11, AR, TAF1, RADX, BEX1, MORF4L2, JADE3, NEXMIF, XKRX, CXorf58, KRABD4, EFNB1, PDK3, CCDC160, GDPD2, ZNF674, SMARCA1, INTS6L, SRPK3, SYN1, MAOA, STAG2, WDR45, IRS4, RLIM, PDZD4, SUPT20HL2, APLN, DGAT2L6, GPC3, CD99L2, PJA1, HS6ST2, NALF2, FAM50A, ELK1, GPR143, FTSJ1, MOSPD1, BMP15, MTM1, ZDHHC15, TCEAL5, ABCD1, GRIPAP1, ARHGEF6, DYNLT3, RNF128, XK, SAT1, CHST7, BCORL1, MID2, CCNQ, UPRT, SCML1, AIFM1, DIAPH2, MECP2, GPR101, SH2D1A, FAAH2, MAGIX, ARHGEF9, TSPAN7, AFF2, MTMR8, PRPS2, ARMCX1, PBDC1, ATRX, SHROOM4, FAM47C, SLC16A2, USP51, GAB3, SLC7A3, DLG3, USP27X, ESX1, TMEM185A, DNAAF6, MORC4, OGT, ZC3H12B, CHIC1, KLHL13, MBNL3, FHL1, H2AP, SCML2, MTMR1, RTL8B, STK26, LAMP2, SLC25A5, PABIR3, ZCCHC18, KLF8, TCEAL8, ZNF449, ITIH6, SPIN2B, APEX2, ZXDB, ZCCHC13, IL13RA1, PAGE2B, NLGN3, PPP1R3F, PCSK1N, AMMECR1, P2RY4, RTL8A, TCEAL9, XAGE2, LANCL3, NUP62CL, IRAK1, MAP7D3, TIMM17B, ADGRG2, PLS3, CLCN4, RBM41, ARMCX5-GPRASP2, CDKL5, SLC35A2, PCYT1B, DUSP9, ZNF275, ZNF280C, PGRMC1, FAM3A, PTCHD1, FLNA, RPS6KA6, IDS, ARMCX6, SPIN3, APOO, OTUD5, SSR4, ZMYM3, RPS6KA3, FGF16, MAGED1, RPL10, BEX3, EDA, PFKFB1, SLC25A14, ELF4, CCDC22, CASK, HMGB3, NHS, TSPYL2, RAP2C, OCRL, PQBP1, MAP3K15, VGLL1, NUDT10, ATP2B3, TMSB15B, FAM120C, LAGE3, ZNF630, FATE1, CHRDL1, ARMCX2, IL1RAPL2, MID1, MAMLD1, GPR119, ARX, MID1IP1, RS1, ZNF185, RAB9B, ACOT9, ARMCX5, GUCY2F, TSR2, AMER1, EMD, XPNPEP2, GPM6B, RBMX2, PRPS1, PDZD11, PRDX4, KIAA1210, RP2, NKAP, BEX5, TMEM164, ATP6AP1, DGKK, GSPT2, WAS, ARMCX3, KIF4A, AMOT, ZBTB33, GPRASP2, TMEM255A, RAB33A, ALAS2, VCF2, MAGED2, PRAF2, PAK3, SLC6A8, PLP2, ZDHHC9, TMLHE, ACSL4
Column: epi-09-279-s4.xlsx-Sheet1-Unnamed_4
Caption: Click here for additional data file

Genes (615): ESRRA, USP11, IRS4, RNASEH2C, GRAMD1A, MID1IP1, ATG4A, EXOC3L1, CLTRN, APLN, KCNV2, ZDHHC9, PPFIA3, ACSL4, APOA5, WNT11, ECE1, TCEANC, DOCK11, BMP8B, MAGED2, MEIS2, NEURL1B, MOSPD1, STK26, TMEM52, GBE1, SYPL2, ZNF497, DIPK2B, RTL8B, NKAP, SYAP1, FOXN3, VMA21, FBXO46, FHL1, CXCR4, STARD8, GAK, GABRE, TCEAL4, NXNL1, SH3KBP1, LRIF1, ARMCX5, PSMD3, BEX1, UBQLN2, MYCL, METTL1, DMD, TMPRSS9, ZEB2, UBALD1, BMPR1B, SLC38A10, RAC1, APEX2, RAB40AL, HOXB3, RAB9B, NUP62CL, TTBK2, RAB32, ATP6AP2, PHF6, AMMECR1, STAG2, NRXN2, COX5B, SMURF1, MAOA, TELO2, IGF1R, WNK2, MID2, DGKK, MORC4, PPP1R14A, PSD3, MED14, ZNF260, VCF2, EIF2S3, NAMPT, KCNE5, ACOT4, HS6ST2, MAP4, ASIC4, MGAT4B, HPRT1, CLCN7, CLDN7, IRAK2, TAFA4, PROC, CAPN15, BEX3, CHTF18, ZCCHC13, SEMA4F, INPP5A, C1GALT1C1, VAV1, MBNL3, ZNF69, RNF128, YPEL3, TMEM181, PRPS1, ARMC9, MSN, ZNF7, PRMT2, PCGF1, CTBP1, PABPC5, KLHDC4, FOXK1, ZDHHC15, THOC2, AGTPBP1, DLL3, TMEM175, OPHN1, NHLRC4, CDC50B, ITGB4, UCKL1, ARHGAP6, PERP, RTL8C, KLF8, SETD1A, ARHGEF3, SNRNP40, GYG2, ZMAT1, GLUD2, SLC43A3, GFRA4, SLC16A2, PPP1R2C, CHST7, ANKRD13B, REM1, BEX4, TSPAN6, ELAVL3, GFRA3, EVI5L, HSPG2, MSANTD1, CLU, SHROOM2, SOCS2, ZNF746, PNPLA4, PRDM13, RAI2, PIP5K1C, DLG3, NKRF, RBMX2, ING4, SRPX, RTL8A, TENT5C, UNKL, FBN3, NDUFA1, PEX10, R3HDM4, ZBTB2, GPR50, SLC37A1, AMOT, KDM4B, PJA1, RS1, ACSL1, FAM114A1, IGBP1, FTHL17, RPS4X, PRRG3, UBE2A, MBTPS2, DNAAF5, HMGA1, CTNNA1, ISLR, GPC4, PPP1R16B, ARSD, AP3D1, SLC4A11, FASN, BEX2, CSTF2, PIWIL1, LMNB2, CXorf38, CADM2, MAP7D3, UPF3B, DRAXIN, ZNF697, FRMPD4, GRIA3, METRNL, WDR44, AP1S2, DDX3X, RASGRP2, NCEH1, EDA, HSF5, GNG13, FAM228A, OCRL, OGFOD3, CSPG4, FGF13, AGBL4, ELF4, TSC22D3, ESF1, SHOX2, MCF2, IL20RA, MRE11, POMC, PON3, CITED1, MAPK8IP1, SOX3, GPR143, IL13RA1, TP73, MAST3, BANP, PRKX, CKAP5, LSP1, MED12, KANK2, MKRN1, CKAP4, MICAL3, UXT, BNC1, GPR101, PRAF2, DIRAS3, MRAP, TINAGL1, MAOB, MAP3K10, GIPC1, DYSF, CARD14, SPDEF, EGFL6, NDC80, LONRF3, DIAPH2, NLGN4Y, NOL11, NHSL2, FGD1, BEND2, RBBP7, ADGRG2, RELA, CHRDL1, CFAP410, CCNF, UCN, SLX4, TCEAL1, SACM1L, SLC6A2, BASP1, TAF7L, FH, MYL7, PRPS2, CENPI, CD164L2, PCDH11Y, CCDC178, NHS, RPS6KL1, MSL3, MXRA5, D2HGDH, KCTD5, C5orf58, SYTL4, INF2, GUCY2D, MAFA, SMS, JADE1, ZCCHC12, GK, TRMT2B, RNPEPL1, CNTNAP1, AGAP3, FOXO4, ARHGAP39, RCC2, PLA2G6, TNNT3, CDR2L, PLTP, KLHL15, HCCS, TMEM190, CDKL5, ZNF862, GPX1, LRP5, CDC42BPG, PRR19, NFIC, EFNB1, RLIM, EIF1AY, WNT9A, DERL3, MAP7D1, SPIN3, LAMP1, RPTOR, GNG8, GPRC5A, TRIM7, DCDC2B, MAD1L1, SAT1, TSC1, PAK3, MVD, TEAD4, KCNJ9, XKRX, PHKA2, PDK3, NLGN3, DUSP29, MTMR8, CMAS, CACYBP, AP5Z1, MAP7D2, SCML2, TMEM115, MAP3K15, TFAP2A, EMC10, ZNF71, HAX1, GPR39, TP53BP2, ARHGAP36, UTP14A, GNL3L, ELK1, SRP72, USP2, GPR25, SLC7A3, SLC29A2, CASK, CCNYL1, SLC4A3, CUL4B, LRRC71, ADGRG4, AMER1, MEGF8, NET1, CEP72, IL17D, ARX, NRK, MAGEB1, SCML1, DNMT3A, CRABP2, SMAD6, SLC25A41, CARD10, DYNLT3, CT47B1, SH3PXD2B, STUM, KLHL34, MANEAL, COL13A1, POFUT2, USP43, PRSS16, PTCHD1, TSPY2, INTS6, SPIRE2, VIT, ZNF711, LRFN1, FKBP1B, TBC1D24, TXLNG, RELB, NACC1, CNKSR2, GPC3, FAM9A, NEXMIF, MRTFA, IGF2BP3, SPATA25, MAP1S, USP51, STK24, PDHA1, SOWAHD, ENOX2, ARHGEF6, LONP1, RAB9A, SYN3, PGLS, RAB26, ARVCF, KCNJ14, SNX12, SEC14L1, ZIC3, APOF, KLHL13, GFI1, RBMX, KRABD4, SP7, RAP2C, SIGIRR, TCEAL3, WAC, ECE2, HTATSF1, ARAF, TBC1D22A, SKI, DACH2, MAML3, SMIM10, RYR1, LSM6, TMEM164, ZXDB, VGLL4, TRABD, TBL1X, QTGAL, GPRASP2, ZXDA, BCOR, TBL1Y, GPRASP1, URAD, ANOS1, PIH1D1, GPM6B, TFDP1, BECN1, NR0B1, RPS6KA3, RASD2, TRADD, EIF1AX, PCGF3, DCUN1D4, KLK13, MEGF6, SELENOM, COL9A3, CNST, RASA3, STIP1, GEMIN8, LRRN4, WWC3, TMEM178A, PTP4A1, NALF2, CLCN4, CDX4, CACNG6, SPIN2B, TXNRD1, NXT2, TAB3, EFHC2, CHLSN, RPL39, SH2D4B, DIP2C, TLE1, YIPF6, RPGR, RPS6KA6, ZNF415, PGRMC1, PODXL2, KCNH3, TMSB4Y, METTL2B, TSPAN7, CTDP1, MORF4L2, KIF7, LIN54, PRKCZ, SYN1, PLCB3, CCDC160, SMARCA1, ZFX, TTC39A, SLC45A4, SNRNP70, NLGN4X, ZC3H3, ENTPD2, STK32C, FGGY, DCAF12L2, SOX10, RTL6, BICRA, MIP, CDK18, TDRP, DAZL, ZRSR2, USP9X, SLC25A43, POLA1, BCORL1, TFAP4, ALG13, REPS2, GABRQ, DMWD, RAB33A, SAMD13, USP30, ZNF41, NUMBL, GPRASP3, PCYOX1, ANP32B, AR, PIGA, ADAM8, TMEM47, USP48, AIFM1, WDR97, SYT9, CEP170B, LAS1L, ACOT9, YARS2, ZNF280C, KIAA1210, EP400, GIPR, SPG7, GDPD2, BRWD3, SLC7A2, ANKRD11, CYBC1, FOSB, CTPS2, ERI2, CLPTM1L, PIWIL2, RADX, KRT7, DDB1, ARTN, RBM41, PRDX4, PICK1, GMEB2, TSC2, PCDH19, EZHIP, NYX, ZNF839, SLC25A14, TEC, WHAMM, PLXND1, PIR, TMEM35A, EHD4
Column: epi-09-279-s3.xlsx-Sheet1-Unnamed_3
Caption: Click here for additional data file

Genes (582): MYO9B, KRCC1, DYSF, ETV5, SETBP1, MLX, TMCC2, SYNGR3, TACC1, SEC13, DLX4, EFCAB14, PPP1R9A, SNX18, PLAAT5, PIK3IP1, SNPH, DAB2IP, HOXD1, LIMCH1, CTPS1, LEMD3, BMP7, NR2E3, FAM110A, TMPO, CACNG6, PROC, RNF220, PLIN2, SOST, UBC, DUT, LBH, RPTOR, CNN3, SCARB1, RPL37, C1QTNF6, ART1, TMEM229B, NLGN4Y, PEBP1, DNAJB6, RPL28, CHLSN, DCTD, WNT7A, ZNF593, DOK2, RPIA, GCFC2, IPO11, ITPK1, RAB14, PLXNB1, IGF1R, NOTCH3, MED28, LPP, RGMA, EFNA3, CLUH, UBR5, TOR4A, RALGDS, RBM38, MYH3, CCSAP, KMT5B, TUBA1C, BMP6, RTN4RL1, PPP6R2, UBL3, COL18A1, RSU1, MOB3A, PNPLA2, FGF9, CHP2, TFAP2A, TNIP2, KRT19, LHX3, RPS10, SNRPA, RELT, RRS1, HAPSTR1, STC2, PPCDC, SLC11A1, VPS4B, SGMS1, CCDC93, PTHLH, MATN1, SP5, MYO1B, VPS8, SLC1A2, MRPS25, CLDN7, PKMYT1, OBSL1, DMRTB1, TMEM121B, SCMH1, SLC25A23, MTARC1, TNNC1, PARP1, RPL22L1, COASY, OSGIN1, SRRT, TMEM209, ZFP36L1, RIC8B, MAD1L1, RNF222, DIP2C, RDX, ARID5A, COQ10A, CNOT12, FANCI, ZNF235, MEOX1, DYNLT4, ARHGEF4, TBC1D10C, MAT2B, RIPK4, PPARG, SLC38A10, DDAH1, TLE3, C10orf95, PDZD2, PARD6B, TRIB3, ZBTB4, SKOR1, TLX2, PITHD1, CMIP, UNC119, OPA3, COL15A1, HLF, DGCR8, RPL27A, CPZ, TGM2, GUCY1A1, SPTBN2, ASAP3, QPCT, LYPLAL1, IFT140, SPTBN4, GSTM3, TGFBR3, SFN, TEAD1, C2CD2L, MAZ, GSE1, SKI, TIAM1, KDM6B, GNA12, PLK3, SH3BP1, ITGB4, TRPC3, MIDEAS, COL1A1, PAK2, CD163L1, ZNF843, TP53INP2, GATAD2A, BCLAF1, FOXQ1, LAMA5, METAP1, STOML2, NUBP1, PLCB2, NPR3, CFAP43, FAM43A, CXCL3, SETMAR, KLHL30, ASPSCR1, PXN, CELSR2, LMO4, ZAR1, WNT5B, PDLIM1, ANKRD13B, RNF135, AP1G1, SRF, CXCR4, RPL35, CLMP, RAP1GAP, HDGF, RPS6KL1, SLC15A1, ZC3H3, CEP112, MEAK7, FAM180B, SLC43A2, TLCD2, PAX7, C8orf58, MRPL16, RELB, SPATA4, C3orf18, SLC12A5, STRA8, IL13, CACNA1E, MRPL23, MARVELD1, CCL27, KCNQ4, ST14, LRRCC1, INSR, IDH2, FUBP1, LRP1, TMEM53, EXT2, EFNA5, SYNJ2, MNS1, CALY, SPTBN1, AUTS2, HOXD11, SERPINB9, CEP152, SLC8A2, MFSD2A, TMEM181, WDR86, RAB31, QPRT, CHRNB4, PLXND1, TMEM170A, RHBG, TINAGL1, PDE4B, LHX4, GPX1, ASIC2, PALM3, KHDRBS1, NEK6, ZSWIM4, MYRF, BDNF, DPYS, KLF6, STT3B, GPCPD1, LTBP3, XYLB, KRT81, SSU72, TENT5B, SYT7, LEFTY2, CDCA7L, IFFO2, SYNGR1, CHD2, TMEM175, RHOV, EVX2, DAZL, ZFPM1, ADAMTSL3, ICMT, DCAF4L2, BANP, SLC30A6, CRACD, SNAPC5, SFR1, EBF3, VSNL1, SPAG6, PITPNM1, ZNF69, ALKAL2, MPG, AKT1, CLTA, MATK, MBD3, CDC42EP3, PIGV, FZD4, LRFN5, ERN1, TSTD1, PRPF19, TNNT3, SLC4A3, DNAJC5, CORO2A, CABLES2, ZDHHC8, TMEM44, BARHL2, CAMKK1, OTUD6B, ANKRD9, DUS1L, ACTN1, SUPV3L1, PNPT1, GFRA2, USP7, RPS15, MMP14, RNF175, KLF16, PLD2, CAPG, BARX2, TMEM245, PIGS, EEIG1, MICAL2, PEA15, HOXA2, NLGN4X, NCK2, PER2, PRDM15, VILL, TMEM45A, FOS, RERG, ALOX12, KCNIP1, CLU, CYP11A1, NPHP4, BHLHE40, SHISA3, RALGPS2, TMEM82, SLC39A1, COX7A2L, PDE12, GNA13, AKAP8, ARHGAP40, MNMIP1, MICAL3, AHCY, CXCL1, MORN1, ZEB1, TEAD4, NCOR2, SACK1D, DMPK, GAREM2, ACSF3, SYDE1, FHL2, EYA4, ARRDC1, KIF17, SFPQ, KCNK5, IMP3, PDIA5, FANCE, RNF207, FHOD3, EBF2, WNK2, SYCP2, POLRMT, NFATC4, NKX6-2, FAM184B, SLC7A5, ZBTB17, TNFRSF1B, TNS3, TNFRSF10C, NEDD4L, HOXA10, ARID5B, PATJ, IRAK3, CDH11, MED1, FAM151B, CPNE7, FAM171A2, HYCC1, MSX2, BCOR, TMEM247, ETS2, BCL6, GLDN, RPL38, SNAP29, KAT8, SPATA21, DOK3, ERCC1, VWA3B, TRAF5, ZNF175, NMUR1, TTC22, DPEP3, NFKB1, GPD1L, MYOZ3, DLX5, IGDCC4, PHC2, JARID2, CATIP, NUMBL, SHCBP1L, DENND2D, FAM3B, TJP1, CPM, PRKAG2, HMGB2, ZFHX3, HPSE2, CRLF3, MYL6B, PKM, ALX3, TMEM200B, MLLT1, TRPM4, NRROS, SRGAP3, SLC11A2, STX4, REEP5, CTCF, MSRB1, TAC3, DUSP29, TBC1D16, FOXJ2, SYT17, MIB2, TMEM86A, EIF6, RIMS3, PWWP2B, SLC2A9, CSNK1D, MCM2, CGN, SFXN5, PRRX1, MTARC2, MYO7B, ZNF445, NDUFS4, MTHFD1L, TGOLN2, NR2F6, MPZL1, DNAH17, MELTF, ZNF519, PROSER2, GABARAP, PIP4P1, RAP2A, OGDHL, ADSS1, ARID3A, RRBP1, NR2C2AP, ARMC9, MAP6, TICRR, RAC1, SLCO5A1, MYH10, FLNB, PCYT2, TMEM151B, ABCA1, GAPDH, PPP1R12C, KAZN, ITGAE, DAPK3, ARHGDIA, ZNF446, KANK4, FOXI2, HCFC2, RANBP10, PCGF1, PDLIM2, SLC16A3, ZNF395, MSH2, PTPN21, WDR19, AJUBA, C7orf25, CYP19A1, ESRP2, FAM20B, EPHA10, CARD14, ARPC5L, SRCAP, RBM11, KLHL36, DHRS3, SGK1, IGLON5, SRM, MYLK2, SEC63, CAND2, NPB, GPR68, C2orf81, DST, SH3BP4, SLC19A1, MDFI, SERTAD4, TIPRL, PLGRKT, SLC22A11, LDHA, GALE, PTPRN2, CNIH2, VMA22, COQ8A, ACSF2, SMARCB1, SPEG, TENM4, EPS8L2, CYP27B1, GAD2, BARD1, CDKN1C, TBC1D28, LRRC8E, KCNA2, STAT1
Column: epi-09-279-s2.xlsx-Sheet1-Unnamed_3
Caption: Click here for additional data file

Genes (59): SH2D4B, C1QTNF6, AOC2, CCNJL, LIMK1, GPER1, RBP3, CDKL1, GOLT1A, SCUBE3, CSF2RB, SFT2D3, ABR, S100A2, CUL9, NDUFA12, HSD3B2, ATF5, KCND3, DPM2, BRDT, CD9, SPOP, EDEM1, FNDC3B, DDX31, WNT5A, PAK6, IMPA1, TNNI2, SGK2, FAM13C, MBNL1, FFAR3, GLIPR1L2, AKT1S1, FAM162A, TNFRSF10A, ZNF619, KCNV2, RASSF5, APCS, TACC1, MYRF, C3orf52, CUL5, TMOD1, RNFT2, NCOA2, KCTD18, ITGB4, A2ML1, DISP1, YIF1B, RNASE11, SRRM2, MT1B, PPP1R14C, RFC3
Column: epi-09-279-s6.xlsx-Sheet1-Unnamed_2
Caption: Click here for additional data file

Paper: PMC6040051
